Gene lists read by software from the paper's tables and supplementary files (Rummagene). Names were converted to human gene symbols, whatever the organism studied; row order is not kept.

Genes (197): SLC6A9, RAD23A, SPTA1, MARCHF8, NARF, MAP2K3, PGLS, LPIN2, HBB, RHAG, PSMD9, OPTN, BPGM, BTRC, DMTN, PRDX2, USP15, ALAS2, GYPA, ATP6V0A1, HMBS, SLC10A3, RANBP10, HBQ1, GDE1, BSG, GYPB, CDC27, SLC6A8, TMCC2, CCDC28A, HEBP1, HTRA2, NNT, RBM5, MXI1, SLC25A38, ENDOD1, NCOA4, XK, AQP3, GCLM, SLC25A37, XPO7, MOCOS, TRIM58, MYL4, KLF1, CTSE, TOP1, BCAM, FBXO7, NEK7, MKRN1, ADIPOR1, SIDT2, ELL2, GYPC, NFE2, MINPP1, ALAD, ASNS, UCP2, TAL1, RAP1GAP, FTCD, TFDP2, SDCBP, ANK1, BLVRA, MGST3, TCEA1, ERMAP, CCND3, TSPO2, GLRX5, CLIC2, DCAF11, TNRC6B, EPB41, TNS1, PDZK1IP1, E2F2, FBXO9, ICAM4, ABCB6, SMOX, LAMP2, MARK3, PPOX, SLC22A4, RHD, CA2, FOXO3, CAST, RNF19A, RNF123, OSBP2, TENT5C, GMPS, HBZ, ISCA1, DCUN1D1, ACP5, HTATIP2, CLCN3, AHSP, SLC30A10, HAGH, TRIM10, SLC7A11, CPOX, TMEM9B, SELENBP1, DCAF10, SYNJ1, RHCE, MBOAT2, CDR2, NUDT4, KLF3, CTSB, TRAK2, VEZF1, SEC14L1, GATA1, EZH1, PICALM, TSPAN5, SLC2A1, PC, KDM7A, LMO2, CA1, NFE2L1, GYPE, TFRC, ARHGEF12, RCL1, HBD, BMP2K, LRP10, UROD, EPOR, IGSF3, KHNYN, EPB42, SLC4A1, TYR, UBAC1, MFHAS1, MOSPD1, H1-0, FECH, BTG2, C3, FOXJ2, H4C3, DAAM1, BLVRB, ADD2, RBM38, ADD1, MPP1, EIF2AK1, RIOK3, HDGF, GCLC, SPTB, MARCHF2, ALDH1L1, ATG4A, AGPAT4, ARL2BP, SLC66A2, PPP2R5B, PIGQ, P4HA2, CTNS, ACSL6, SNCA, YPEL5, FN3K, SLC30A1, KAT2B, ACKR1, ALDH6A1, KEL, FBXO34, ABCG2, NR3C1, BACH1, SLC11A2, GAPVD1, BNIP3L, CAT, UROS
Column: Table1.xlsx-HALLMARK_HEME_METABOLISM-HALLMARK_HEME_METABOLISM; Table1.xlsx-Genes_ranked_by_Fold_Change-HALLMARK_HEME_METABOLISM

Genes (168): BTG2, MXI1, KHNYN, SLC22A4, SLC30A1, RCL1, TSPAN5, DMTN, GATA1, GAPVD1, RNF123, GDE1, ATG4A, CDR2, SNCA, ADD1, ABCG2, SLC2A1, ICAM4, PSMD9, TNS1, OPTN, HBD, OSBP2, ARL2BP, SMOX, TAL1, UCP2, ABCB6, MPP1, MOSPD1, XPO7, SEC14L1, ERMAP, BMP2K, SLC11A2, ELL2, RAD23A, NFE2L1, BLVRB, DAAM1, ALAD, MINPP1, CTSB, E2F2, FBXO34, GCLC, MBOAT2, CTNS, ALDH6A1, RHD, TMCC2, MARCHF2, ASNS, LRP10, HAGH, BSG, AQP3, BNIP3L, USP15, TRIM58, UROD, TFDP2, GCLM, TENT5C, TMEM9B, TRAK2, LAMP2, CAST, SLC6A8, BTRC, HDGF, RNF19A, CLIC2, PPP2R5B, KAT2B, H4C3, ISCA1, SLC10A3, TCEA1, UBAC1, CPOX, MGST3, DCUN1D1, TNRC6B, C3, RHCE, RBM5, GMPS, FBXO7, FBXO9, ANK1, HTATIP2, NEK7, VEZF1, KDM7A, EZH1, HMBS, BACH1, HTRA2, TOP1, KLF3, FOXO3, EIF2AK1, GYPC, LMO2, KLF1, HBB, CAT, ARHGEF12, CA2, CDC27, CLCN3, XK, PICALM, ALAS2, MFHAS1, PRDX2, DCAF11, PGLS, MARK3, ACSL6, ADIPOR1, NUDT4, TFRC, SLC25A37, CCND3, NR3C1, CCDC28A, ENDOD1, PPOX, NFE2, GLRX5, BPGM, PIGQ, H1-0, UROS, FECH, RBM38, HEBP1, SDCBP, SLC25A38, MARCHF8, SLC66A2, SYNJ1, AGPAT4, PDZK1IP1, ATP6V0A1, MKRN1, SPTB, SIDT2, PC, YPEL5, MAP2K3, ADD2, EPB41, RANBP10, NCOA4, RIOK3, LPIN2, DCAF10, BLVRA, EPOR, GYPE, FOXJ2, NNT, ACP5, NARF
Column: Table1.xlsx-HALLMARK_HEME_METABOLISM-Symbol; Table1.xlsx-Genes_ranked_by_Fold_Change-Symbol

Genes (200): CXCR6, AHR, CYBB, ITGB8, NFKB1, CSF3R, SELE, F3, C5AR1, SRI, NMUR1, CHST2, GNAI3, TPBG, NAMPT, EMP3, GABBR1, OLR1, IRF7, CD14, LY6E, ICOSLG, CXCL8, EBI3, IL18R1, RELA, CXCL9, IL2RB, CCL17, LTA, MMP14, AQP9, GPC3, TNFSF15, NMI, ROS1, OPRK1, TLR3, PTGIR, ATP2A2, ICAM4, EDN1, SEMA4D, FFAR2, SGMS2, IL10, IFNGR2, CCRL2, MYC, MEFV, IL15RA, IL1A, SELL, KCNJ2, P2RX4, BEST1, IRF1, EIF2AK2, SPHK1, PTGER2, CXCL6, RIPK2, GNA15, HIF1A, DCBLD2, TNFAIP6, ICAM1, SLC28A2, CCL5, RAF1, RTP4, BTG2, TLR2, BDKRB1, SLC31A2, TNFRSF1B, GCH1, IFNAR1, NLRP3, P2RY2, SLC11A2, IL6, KCNMB2, IL18RAP, PCDH7, RGS16, PLAUR, CCL24, AXL, ADGRE1, GP1BA, ACVR2A, CD40, RASGRP1, TNFSF10, PVR, TACR3, ITGB3, IL1B, CD70, CX3CL1, VIP, CD82, PSEN1, ADM, CCL2, SELENOS, LDLR, BST2, CCR7, TNFRSF9, PTAFR, FPR1, ATP2C1, ACVR1B, GPR132, MARCO, SLC1A2, LIF, CSF3, PIK3R5, LAMP3, SCN1B, OSM, EREG, IL15, NDP, RHOG, TAPBP, HPN, SLC4A4, NPFFR2, HAS2, CD48, FZD5, CD55, OSMR, ABCA1, IL1R1, IL18, ITGA5, TLR1, PDPN, RNF144B, KLF6, CSF1, KCNA3, NOD2, CCL22, SLC7A2, LCK, TIMP1, HRH1, C3AR1, MEP1A, IL10RA, TACR1, PDE4B, CDKN1A, NFKBIA, ATP2B1, ABI1, HBEGF, IL4R, MSR1, SLC7A1, APLNR, IRAK2, CXCL11, MXD1, CCL7, IL7R, TNFSF9, MET, IFITM1, SLC31A1, LYN, IL12B, PROK2, PTPRE, PTGER4, RGS1, P2RX7, INHBA, SERPINE1, KIF1B, CLEC5A, CD69, SLAMF1, LCP2, CCL20, ADORA2B, ADRM1, STAB1, SCARF1, CXCL10, CMKLR1, LPAR1, CALCRL, GPR183
Column: Table2.xlsx-HALLMARK_INFLAMMATORY_RESPONSE-HALLMARK_INFLAMMATORY_RESPONSE; Table2.xlsx-Genes_ranked_by_Fold_Change-HALLMARK_INFLAMMATORY_RESPONSE

Genes (156): HIF1A, PTAFR, LCP2, SEMA4D, CALCRL, CSF3R, PVR, C3AR1, FZD5, PTGER2, LDLR, AHR, CD14, NMI, KLF6, LY6E, PLAUR, NMUR1, GPR132, TNFRSF9, CD82, CCRL2, TLR2, GPR183, ICAM1, IRF1, ABI1, SELL, RHOG, RNF144B, LPAR1, HBEGF, SCN1B, STAB1, IL18RAP, TLR1, ATP2C1, ADM, TNFSF10, ACVR2A, IFNAR1, ACVR1B, NFKB1, MSR1, NOD2, P2RX4, SLC31A1, ADRM1, OSM, CCL2, SLC31A2, CLEC5A, ICOSLG, PROK2, CHST2, SLC7A1, EBI3, ADORA2B, RGS16, RASGRP1, GNA15, TPBG, CXCL8, NFKBIA, CMKLR1, EMP3, AQP9, IL15RA, SLC11A2, TNFAIP6, IL18R1, ATP2A2, SLAMF1, EREG, TAPBP, NLRP3, MYC, CXCL10, RAF1, TNFSF9, GNAI3, TIMP1, SGMS2, IFITM1, ITGA5, CD70, SPHK1, BST2, CD55, GCH1, IFNGR2, SERPINE1, MARCO, P2RY2, PDE4B, SLC4A4, KIF1B, KCNA3, LCK, ABCA1, PTGER4, RGS1, SELENOS, PSEN1, CSF1, IL15, ATP2B1, CXCR6, DCBLD2, IL18, LYN, IRF7, GP1BA, TLR3, PTGIR, CCL5, CD69, LTA, IL7R, CDKN1A, EIF2AK2, BEST1, MXD1, PIK3R5, IL10RA, LAMP3, IRAK2, PTPRE, RIPK2, MEFV, CCR7, NAMPT, ADGRE1, RELA, IL10, IL1R1, RTP4, TNFRSF1B, IL2RB, GABBR1, P2RX7, SRI, BTG2, C5AR1, FPR1, ICAM4, IL1B, CD48, ITGB3, IL4R, SCARF1, IL6, CYBB, CD40, AXL, FFAR2
Column: Table2.xlsx-HALLMARK_INFLAMMATORY_RESPONSE-Symbol; Table2.xlsx-Genes_ranked_by_Fold_Change-Symbol

Paper: PMC13547528
